Paper: PMC4085779
Gene lists read by software from the paper's tables and supplementary files (Rummagene). Names were converted to human gene symbols, whatever the organism studied; row order is not kept.

Column: v1.xml-Table_1-NR
Genes (7): NR1H4, RARA, HNF4A, PPARG, NR1I2, RXRA, NR0B2

Column: v1.xml-Table_1-Official_name
Genes (9): RXRA, NR1I2, NR1H4, PPARG, RARA, NR0B2, NR5A2, HNF4A, NR1I3
